Paper: PMC12220621
Gene lists read by software from the paper's tables and supplementary files (Rummagene). Names were converted to human gene symbols, whatever the organism studied; row order is not kept.

Column: 12864_2025_11832_MOESM1_ESM.docx-0-Primer_name
Genes (5): ECI2, ADH1C, ELOVL6, HSD17B12, FASN
